Paper: PMC12094982
Source: Rummagene, which extracts columns of genes from supplementary tables. Genes are given as human symbols even where the study used another organism, and not in the table's order.

Column: DataSheet1.pdf-1-Cytokine
Genes (10): IL17A IL10 CALCA CCL2 CCL5 IL5 IL4 IL6 IL9 CXCL10
